Paper: PMC10165312
Source: Rummagene, which extracts columns of genes from supplementary tables. Genes are given as human symbols even where the study used another organism, and not in the table's order.

Column: fneur-14-1153509.nxml--Gene
Caption: The details and frequency of the seven genes in the samples are presented in **Table 2**  The seven hub genes mutated in eCB pathway in patients with MDDNDUFS4NDUFV2NDUFA2NDUFA12PARK7NDUFB11DLD
Genes (7): NDUFB11 NDUFA12 NDUFA2 PARK7 DLD NDUFV2 NDUFS4
